Paper: PMC8629658
Gene lists read by software from the paper's tables and supplementary files (Rummagene). Names were converted to human gene symbols, whatever the organism studied; row order is not kept.

Column: OMCL2021-3010577.nxml--Gene
Genes (15): CCL2, CCR2, CCR4, CSF1R, ICAM1, IL1B, IL6, MED1, MT-CO2, PDGFA, PDGFB, PPARGC1A, SOD2, TNF, VCAM1
